Gene lists read by software from the paper's tables and supplementary files (Rummagene). Names were converted to human gene symbols, whatever the organism studied; row order is not kept.

Genes (270): ABCA1, ABHD2, ABL2, ACER2, ACVR1, ADIPOR2, AFF4, AMMECR1L, ANKRD46, AP1S1, ARF6, ARHGAP12, ARHGAP42, ARID3B, ARIH2, ARL6IP1, ARPP19, ATXN1, BACH1, BRWD1, BTF3L4, BTG2, C19orf47, C2orf69, C5orf24, C6orf120, CAB39, CAMKK1, CAPRIN2, CBL, CBX5, CCNJ, CCNT2, CCR7, CDC34, CDK19, CDK8, CELF1, CEMIP2, CHIC1, CLP1, CPA4, CPOX, CREBZF, CRY2, CSNK1G1, CUL3, DEPDC1, DLG5, DNMT3A, E2F2, EDEM3, EDN1, EGR2, EIF5A2, EML1, EP400, ERBIN, ESPL1, ESRRA, FAS, FBN2, FBXO10, FBXO28, FGD6, FIGN, FKBP15, FNDC3A, FNIP1, FOXO1, GNB5, GRPEL2, GSE1, GSKIP, HBP1, HEPHL1, HMGA1, HMGA2, HMGN2, IGDCC4, IGF1R, IGF2BP1, IGF2BP3, IL6R, INO80D, INSIG1, IRF4, KBTBD11, KCNJ2, KDELR1, KIAA0930, KIF16B, KIT, KLF4, KLHDC8B, KMT5B, KPNA1, KPNA6, LBR, LCLAT1, LCOR, LDLR, LIFR, LIN28A, LIN28B, LONRF1, LRATD2, LRIG3, MAP2K7, MAP3K1, MAP3K2, MAP3K9, MAPK1, MBD2, MDM4, MEF2A, MIB1, MIER1, MIER3, MMGT1, MORC3, MSMO1, MTUS1, MXD1, N4BP1, NAA50, NAP1L1, NASP, NEURL1B, NF1, NME4, NR1D2, NR6A1, NRAS, NXT2, PAIP2, PALD1, PALS1, PAN2, PAN3, PANK3, PAX6, PBX3, PCDH10, PCDHAC1, PCGF3, PCTP, PDP2, PDPR, PEG10, PER2, PHACTR4, PHC3, PHF12, PHLPP2, PIK3R1, PITHD1, PLAGL2, POLR3H, PPARA, PPARGC1A, PPARGC1B, PPIF, PPM1D, PPP1R15B, PRKAA2, PRUNE2, PSPC1, PTBP3, PTEN, PTPRG, QKI, RAB11FIP4, RAB14, RAB34, RAB5A, RALB, RANBP17, RANBP2, RAP1B, RAP2C, RCC2, RDH10, RDX, RECK, RIMOC1, RMND5A, RPA2, RPS6KA5, RPUSD2, RRM2, RUBCNL, RYBP, SCD, SEC61A1, SEMA4C, SEMA6D, SEPTIN7, SERPINE1, SESN2, SH3BP5L, SLC10A7, SLC20A1, SLC25A32, SLC44A1, SLC5A3, SMAD2, SMARCAD1, SMARCC1, SMCR8, SNX24, SOCS1, SOS1, SP1, SPRYD4, STARD13, STAT3, STRIP1, STX6, SUN2, SZRD1, TAF4, TAF9B, TAOK1, TCF4, TET2, TEX261, TGFBR1, TGFBR3, TIMP3, TLE3, TMBIM6, TMED5, TMEM167A, TNFAIP3, TNPO1, TP53INP1, TRAF6, TRIM32, TRIM71, TRPS1, TWIST1, UBN2, USP24, USP3, USP46, VCF1, VPS4B, WEE1, XPO1, YOD1, ZBTB39, ZBTB4, ZDHHC7, ZEB1, ZFAND5, ZFP36L1, ZFYVE16, ZFYVE26, ZMAT3, ZNF217, ZNF268, ZNF385A, ZNF566, ZNF608, ZNF644, ZNF780B, ZNF800, ZNRF3, ZSWIM6
Column: 13027_2020_343_MOESM12_ESM.xlsx-Table_S12-Unnamed_2
Caption: list of putative and validated mRNAs for a given miRNA by combining results from **12**  Additional file 12: Table S12. Putative target genes of differential miRNAs

Paper: PMC7797118
